Paper: PMC4408863
Gene lists read by software from the paper's tables and supplementary files (Rummagene). Names were converted to human gene symbols, whatever the organism studied; row order is not kept.

Column: fgene-06-00156.nxml--Gene_symbol
Caption: Table **1**  Examples of associations between DNA sequence polymorphisms in known livestock imprinted genes and phenotypic traitsDIO3DLK1DLX5GNASGRB10IGF2IGF2RMAGEL2MEG3/GTL2MEG8NESP55PEG3
Genes (9): DIO3 DLK1 DLX5 GNAS GRB10 IGF2 IGF2R MAGEL2 PEG3
